Paper: PMC9822106 (part 15 of 178)
Source: Rummagene, which extracts columns of genes from supplementary tables. Genes are given as human symbols even where the study used another organism, and not in the table's order.

Column: pcbi.1010761.s009.xlsx-Endo_GEMs-V1529
Genes (29): HSPA1B, RNF24, PRCD, E2F5, MBD5, C1R, EXD3, CMIP, SMAD9, MTHFSD, ZNF780B, ADPRH, AGK, CMPK2, RALGAPB, MKLN1, DDX39B, TPCN2, TM4SF18, MAP2K6, HOXB4, GOLM2, EIF4E3, TIGD1, ZNF638, B4GALT1, APP, GHRL, PLEK

Column: pcbi.1010761.s009.xlsx-Endo_GEMs-V1530
Genes (27): SMARCA2, NUP58, ZBTB41, STAT5A, NRDE2, NRGN, ZNF282, SLC6A6, ESF1, FCER1G, ZAP70, ZNF680, TGFB3, LPCAT4, KAT6A, ABHD18, INTS3, N4BP3, SLC9A8, CDADC1, FAM193B, DENND3, CUL9, TAS2R14, GMEB1, HYCC2, SERPINA1

Column: pcbi.1010761.s009.xlsx-Endo_GEMs-V1531
Genes (26): NLRP3, UGCG, PTAR1, MBD2, C9orf72, IL13RA2, RPS3A, ELK4, NAA16, OSBPL10, DEGS2, USP38, PHKG2, ZBTB41, ACAT1, ZBTB34, STRN3, BATF3, CREM, NINJ2, SERPING1, WDR48, SLC12A6, RAB8B, RHBDF2, CGAS

Column: pcbi.1010761.s009.xlsx-Endo_GEMs-V1532
Genes (23): UGGT1, TRAFD1, CSF2, NOL12, ING3, ZNF585A, RGS3, RIN3, ZNF445, EML3, SMIM8, FGFR1, H1-2, LMBRD2, UBA7, BMF, CYP2R1, DCUN1D1, ITGB6, ATG9B, PRPF39, FMNL3, PDE12

Column: pcbi.1010761.s009.xlsx-Endo_GEMs-V1533
Genes (25): RAP2C, SULT1A1, MATK, ETV3, NUP98, TRIM73, ZFP62, ZFYVE16, ZBED4, RASA2, BTBD7, CAV2, ZMYND11, MED16, HDAC7, HDIP1, CNOT4, NDE1, ABCC1, CMIP, NFAT5, CUX1, MEPCE, GUCY1A1, SMAD3

Column: pcbi.1010761.s009.xlsx-Endo_GEMs-V1534
Genes (26): BBS2, LYN, RANBP9, NT5C3A, RELT, GRIPAP1, USP24, LHFPL6, ENO3, NADK, KLC1, ZC3H6, LAMP3, TRIM5, DCAF16, FBLN5, SWSAP1, EXOC4, RNF144B, ABHD17A, OTUD5, STARD3, CD248, MAP2K7, ZSWIM9, TMEM170A

Column: pcbi.1010761.s009.xlsx-Endo_GEMs-V1535
Genes (27): UPP1, USP11, ACAP3, PDPK1, TOM1, S100A8, GNGT2, HSDL1, TBK1, ZNF587B, C1S, PIM2, SLC6A6, OPA1, HPS4, PPP2R2B, CLEC2D, SAMD4B, ZC3H8, BEX2, TSPYL4, RNGTT, ZNF526, FRMD3, TSC2, PAXBP1, FEZ1

Column: pcbi.1010761.s009.xlsx-Endo_GEMs-V1536
Genes (26): ACSL4, SCO2, DGCR2, KRT17, SBSN, DEPP1, MBD6, CBX7, MFSD11, ZNF160, ETV7, CENPM, CLOCK, CREBZF, KRABD5, PAFAH2, NFKB1, CUL5, TOPORS, ALPK1, HOPX, CCDC80, APC, CYP4V2, C15orf40, CNOT9

Column: pcbi.1010761.s009.xlsx-Endo_GEMs-V1537
Genes (28): AMFR, MBD3, CD226, S100PBP, ZNF680, ARAP3, BCL3, NQO1, CD93, MAU2, TUG1, TRMT13, ATF5, CPPED1, SPTY2D1, IER5L, SUPT20H, H2BC5, PLAU, ATE1, ALPL, PRKAR2B, MON2, FBN1, WDR37, MT1F, ITPKB, RNF111

Column: pcbi.1010761.s009.xlsx-Endo_GEMs-V1538
Genes (25): ASXL1, AGTPBP1, RP9, AGGF1, MEMO1, SNTB2, SPINT2, HYPK, EHMT2, URI1, SPATA33, TRAF5, PITPNM2, CCNT2, APH1B, TBC1D10B, NUP153, TNPO3, CTDSPL2, EHBP1L1, OLFML2B, DYNC1LI2, SMG7, SEC24C, FAM24B

Column: pcbi.1010761.s009.xlsx-Endo_GEMs-V1539
Genes (28): AKAP7, RP2, NEIL2, FAM53B, SOCS2, ZNF626, STXBP5, SLC16A4, PLAT, THEM4, B3GALT4, TTC32, PDS5A, ABHD5, ENTPD1, PDK1, RAB1B, COL6A1, LUM, ACSL6, ZBTB41, ZNF624, PRSS8, FAM221A, ZNF891, MSL2, ZNF12, SFSWAP

Column: pcbi.1010761.s009.xlsx-Endo_GEMs-V1540
Genes (27): ARHGEF3, SYMPK, RNF19B, MRPL1, CAMKK2, ZNF100, AKTIP, ZNF540, SMAD4, STRIP1, SPRY1, AGO4, FANCB, CCR5, BCOR, SLC39A9, RND3, TMED8, ATP6V0A2, PRR14L, NAAA, CYP27A1, KLHL12, PRELP, DPYSL2, NBPF9, SKIC2

Column: pcbi.1010761.s009.xlsx-Endo_GEMs-V1541
Genes (28): ZKSCAN2, ZNF320, DDX60L, CTBS, DNAJC13, RBSN, MYLK, DYNLL2, SFT2D2, DLG4, TMEM156, XRCC4, OMA1, GLMN, GCLM, MFSD11, HSPA1A, STAT5A, SLC9A9, TMOD2, SMPDL3A, PDS5B, LENG8, CAPN10, NUDT7, VPS33B, IRAK3, TRUB1

Column: pcbi.1010761.s009.xlsx-Endo_GEMs-V1542
Genes (28): MCF2L2, PKIB, NR5A2, AZI2, TRANK1, KDM7A, PRKD3, IKZF3, KDM3B, IGFBP7, TOR1AIP1, SESN3, ABCA5, KBTBD11, TTC31, PALMD, BRD3, APOBEC3F, ARID1A, XYLT2, CCDC142, LIN7A, SLCO3A1, MME, VPS8, KHDC4, SBF2, MAP1LC3B2

Column: pcbi.1010761.s009.xlsx-Endo_GEMs-V1543
Genes (28): HMOX1, PTCRA, MT1M, MCTP1, VCPIP1, IRAK2, CD81, SFXN3, HPS4, ZNF548, AP4B1, CAMK2D, FOXO1, TMEM229B, DXO, WDFY1, KLHL36, CDK19, AKAP8, ITFG2, S100P, R3HDM1, MAN1C1, NAAA, RAPGEF6, NFKBIB, ZNF217, ABCB10

Column: pcbi.1010761.s009.xlsx-Endo_GEMs-V1544
Genes (27): CYSRT1, IFI44, ISG20, ACSS1, CACNA1A, APH1B, HBA1, LRBA, IL13RA1, PDE6G, NAB1, ZNF432, NFKBID, PLAU, B3GNT5, FOXJ2, SLX1A, PLA2G6, APLNR, GOLGA8A, CAPN15, TCF4, PAN3, EML3, YPEL1, ZNF785, ZNF420

Column: pcbi.1010761.s009.xlsx-Endo_GEMs-V1545
Genes (27): MVB12B, NAIP, RBM12, CC2D1A, TPK1, TSPAN2, DRC8, SIRPB1, MRNIP, ZNF394, BDP1, RALGDS, RNF24, ADCY4, SMNDC1, WDFY4, CNOT4, IRF2BPL, CBL, TMEM107, H2AZ1, SLFN13, RLN2, NFAT5, SGSM3, RAB3GAP1, MBTD1

Column: pcbi.1010761.s009.xlsx-Endo_GEMs-V1546
Genes (24): OPN3, ZBTB7B, CLDN15, POLD4, RUFY2, WRN, WDSUB1, UBE4B, FAM13A, MDM4, ARSA, CCDC88A, MXD1, EML3, ACOT7, ADNP, IGF2, HACD1, FHIP1B, DDI2, ASCC3, SH3BGRL2, TRAPPC11, MATN2

Column: pcbi.1010761.s009.xlsx-Endo_GEMs-V1547
Genes (27): PLCB1, RALGAPA2, ZNF16, ULK3, TUT1, ZNF549, KDR, KPNA5, WIPF2, ACAT1, AMIGO2, TBCCD1, KDM3A, MEF2C, GRB10, MED23, SLAMF1, PPTC7, MED16, QRICH1, CUL5, MMP14, PMCH, KAT7, ALPL, ARID4A, BCKDHA

Column: pcbi.1010761.s009.xlsx-Endo_GEMs-V1548
Genes (27): TRMT6, MPPE1, USP51, ZNF44, CRTC3, STARD3, CGRRF1, SF3B3, KMT5B, ADGRF1, PDP2, CSF2RB, TESPA1, CITED2, CCL18, C12orf76, MTF1, S100A4, NAAA, SMG7, C15orf40, ESCO1, RALGAPA1, ITPR2, TAF1, DST, DCAF16

Column: pcbi.1010761.s009.xlsx-Endo_GEMs-V1549
Genes (27): TAPT1, PCNX4, TRPM7, ATXN3, HSPA1A, B4GALT1, CAMK2D, UPK1B, TTC39B, SRF, FBXL17, RNF41, TMEM120B, FGFBP1, TRIM8, BAHD1, ZNF808, ZNF701, SHTN1, ESR2, RCN3, KLHL25, MRI1, H2AC6, RNF138, TTC31, LRP2BP

Column: pcbi.1010761.s009.xlsx-Endo_GEMs-V1550
Genes (23): TMTC2, JAZF1, RPL3, NEMP2, CPSF2, XKR8, CREB3L2, MYD88, CDK13, WDR73, ZNF552, CYBRD1, ZNF880, ZNF284, ACSL1, DTNBP1, SLC2A3, NCF4, DCLRE1C, CPEB4, PLCG2, DAAM1, ARHGAP27

Column: pcbi.1010761.s009.xlsx-Endo_GEMs-V1551
Genes (27): OTULIN, SLC25A45, NBAS, AKAP11, SH2D3A, SH3BP2, CNFN, GK5, MBOAT7, KIAA0232, GATAD2A, SLC33A1, CSF1, INTS15, NPHP3, PIK3C3, ZFYVE16, INTS8, UBR3, TLR1, KRT8, NT5C2, BHLHE40, TBPL1, SETD5, MMS22L, FOXN2

Column: pcbi.1010761.s009.xlsx-Endo_GEMs-V1552
Genes (26): CXCL8, MIEF1, ZNF528, ATP13A3, LPCAT2, CNTRL, MRPL10, ZNF680, ZNHIT6, HYCC1, LRRC58, DCUN1D1, PPP6R1, SLC38A7, CSF2, ZNF281, HEMK1, NAA40, GPR65, ZNF554, TMEM40, IRF2BP2, YBEY, PTCH2, DCAF15, IFI44L

Column: pcbi.1010761.s009.xlsx-Endo_GEMs-V1553
Genes (24): STX12, NOL10, PIEZO1, NBPF3, TTC38, RGP1, FAM91A1, UBN2, ZNF721, KIF22, CACNA1A, TBC1D10B, LCOR, CD69, MGRN1, SEMA6B, KDM6B, PPIP5K2, CNOT9, DENND6A, RAMP3, CUL3, CPPED1, SYNE2

Column: pcbi.1010761.s009.xlsx-Endo_GEMs-V1554
Genes (28): ACSL4, SUPT20H, SPMIP4, RRAGB, RIF1, DPY19L3, VILL, IGSF6, PRMT7, KRT8, ABHD17A, DGKH, CLDN15, FCF1, HMG20A, MARK2, NUP107, RAB4B, ZNF75A, ZNF431, ITGAM, NFIL3, RPL3, NAPEPLD, ZNF276, TNFRSF25, CUL4B, TNFAIP2

Column: pcbi.1010761.s009.xlsx-Endo_GEMs-V1555
Genes (26): CD226, JOSD1, GNS, CEP192, JADE2, PIK3C3, TPP2, RPRD2, PGAP6, ZNF516, PIGG, BLTP3A, PABPC1L, SCRN2, ATF2, RNF24, UBE2Q1, RIF1, KLHL2, SAMD9, PLVAP, ANKHD1, CCDC9, BRD1, RPS27, UPF3B

Column: pcbi.1010761.s009.xlsx-Endo_GEMs-V1556
Genes (23): CCDC32, VPS13D, JHY, GIMAP6, UBAP1L, GPANK1, PGGT1B, SLC2A3, PRKCD, VPS9D1, HELLS, RFX1, THBS2, CEPT1, AHI1, PRRT3, DHX58, GPS2, HCAR3, ZNF264, KLHL25, CEBPB, RABL2B

Column: pcbi.1010761.s009.xlsx-Endo_GEMs-V1557
Genes (26): POLL, SBF2, SEC24B, CCDC144A, TNFRSF10D, ARB2A, SOCS2, TAF1, C1orf21, TRAPPC11, SUMO4, ZCCHC8, DHRS1, U2AF1, RUBCNL, SCAI, NFAT5, PHF2, SCLT1, MNT, SP1, NPIPB15, SFXN3, LGALS1, CAPN3, CCDC82

Column: pcbi.1010761.s009.xlsx-Endo_GEMs-V1558
Genes (26): SENP6, ATXN7L3B, SCN9A, EID2B, RESF1, TMEM62, POLG, MCM7, CCDC180, ARAP1, NR5A2, GDF11, UNK, S100A7, TRPM7, STAC3, DGKD, TNPO3, HUWE1, FOXK1, RAPGEF2, AP4E1, SAMD1, SOCS3, GCLM, PARP10

Column: pcbi.1010761.s009.xlsx-Endo_GEMs-V1559
Genes (26): CCDC30, TNF, SOX17, PURA, RAB8B, RGP1, CTLA4, NT5C2, OPN3, ZNF18, SMURF2, MIGA1, TRMT2B, ZNF783, NUP58, FAM199X, SOCS7, COL17A1, PHKG1, SGK3, C1R, ANAPC1, ZKSCAN3, MYL2, PPP1R35, HSPBAP1

Column: pcbi.1010761.s009.xlsx-Endo_GEMs-V1560
Genes (26): ASPSCR1, DTX3L, PIAS3, EPS8L1, ADAMTS5, KIDINS220, PPP3R1, CDK10, RNF135, AP1G2, SETD1A, BLOC1S3, FANCA, OLIG1, GATAD1, TNFSF8, MAP1LC3B2, GOLGA8B, KIAA0825, GGA2, CLEC11A, ADCY4, CCNT1, PIM2, MED16, LYRM1

Column: pcbi.1010761.s009.xlsx-Endo_GEMs-V1561
Genes (25): EP400, PLXNB2, ZBTB35, PRKAG2, KLF7, DIS3L2, PRR7, RAPGEF1, ZNF669, SP3, PEAR1, DNAJB1, AP5B1, PEX39, IRF2BP2, CD33, KMT5B, ZNF799, FBLN7, DPP4, MPPE1, CD52, MTMR3, COQ7, ATP2B1

Column: pcbi.1010761.s009.xlsx-Endo_GEMs-V1562
Genes (27): FBXO33, CUL2, SLPI, PHLDA2, APBB1, TMSB15B, PRRC2B, HYCC1, TCTA, ZNF687, NCKAP5L, HUS1B, ZNF335, SOAT1, TNFRSF11B, SENP6, RNF103, PPIL2, PDE4A, AHI1, SERPINB2, ACAA2, GMIP, ACKR3, TMEM100, CCDC126, MAP4K5

Column: pcbi.1010761.s009.xlsx-Endo_GEMs-V1563
Genes (25): AGAP9, CHKB, DICER1, TULP4, LIPT2, HIC2, NR2C2, TLK1, GGA2, THBD, MICAL2, ZNF668, HIPK3, ZNF862, SLC35E1, ATP13A3, MRPL53, ESF1, MEF2D, PDP1, PRR4, HERC2, RFX5, NACC2, RPA1

Column: pcbi.1010761.s009.xlsx-Endo_GEMs-V1564
Genes (24): TASOR, ZBTB41, CCNT1, PHLDA2, GRAMD4, SLC35E2B, LATS1, MAGEH1, PATZ1, MAPKAPK2, ELN, DGKD, RASSF7, TSPOAP1, BLOC1S3, DGCR6, IRF2BPL, COG8, SPIDR, ACSL6, BICRAL, CCNG2, SUGP2, ORMDL3

Column: pcbi.1010761.s009.xlsx-Endo_GEMs-V1565
Genes (27): MLLT6, PHACTR4, MGA, DEFB4A, PGD, SH2B2, TFE3, KDM3B, ZCWPW1, TBP, GCC1, SSBP3, PDE9A, FBXW7, C2orf76, CDKN2A, TRIOBP, ESYT2, EXTL3, TCOF1, ZNF707, USP19, TBC1D20, ARHGAP1, NECAP1, LTO1, ATG16L1

Column: pcbi.1010761.s009.xlsx-Endo_GEMs-V1566
Genes (27): LIPE, SAMD8, BCL2L11, CDC42EP3, PRKCE, SPIN2B, EP400, PLAT, ST6GALNAC6, TRMT1, BKGD, CLDN15, CLCN5, ADGRG1, MAPRE2, AP3M1, ZNF84, PPP1R15B, ZNF563, TBC1D15, TTC21B, ZNF776, MYO6, ZC3H18, FAM13C, KCTD12, IKBKB

Column: pcbi.1010761.s009.xlsx-Endo_GEMs-V1567
Genes (28): TMEM209, ATAD2, KIN, KMT5B, ZBTB2, KLHL9, NCOA1, CA5B, TFDP2, ARL4C, ERO1A, DAGLB, TASOR2, CR1, SERPINE2, WWP2, MRPL53, CFD, SUPT3H, WDR6, HSD17B7, ANKFY1, TBL1X, SFXN5, BCLAF3, ZBTB40, PPP6R3, HSPBAP1

Column: pcbi.1010761.s009.xlsx-Endo_GEMs-V1568
Genes (26): RCOR1, ARSG, SGMS1, CNOT10, BTN3A1, LIN37, TSPAN7, C3orf62, AMT, CXCL9, NRG1, CEMIP, TANGO2, CSKMT, POLR3A, KAT6A, ZNF292, HMGB2, PPTC7, ANO6, AP4E1, ATG16L1, ITFG2, ST6GALNAC6, ASXL1, UBR5

Column: pcbi.1010761.s009.xlsx-Endo_GEMs-V1569
Genes (28): CHMP7, TSLIG3C, RNF220, ARHGAP1, NOXA1, RNF103, POLR2A, CNOT10, C2orf42, ANKRD36C, AKT3, CRCP, CCNY, SH3YL1, MAGEH1, GMIP, KICS2, ZNF787, KIAA1958, KMO, TASOR, ZNF277, KMT2D, SPON2, PLEKHF2, CWF19L2, GPATCH2L, ZNF595

Column: pcbi.1010761.s009.xlsx-Endo_GEMs-V1570
Genes (27): TADA2B, LIN37, TRIQK, VPS53, LETMD1, FRMD3, CCR7, RASA2, GNGT2, EFHC1, PLPP5, COL5A3, FNIP2, CERT1, RNF19B, FBXO3, UPP1, FAP, SEC24B, MKNK1, PRR4, ZNF136, RNF4, MAP3K14, L3MBTL4, SCRN2, FAM91A1

Column: pcbi.1010761.s009.xlsx-Endo_GEMs-V1571
Genes (24): TNKS, SMURF2, MEI1, SFXN5, MGRN1, SMG6, CRCP, HSPH1, BCL2L11, NBEAL2, TCTN3, MAFK, FOXJ3, ZNF865, IKZF3, DEPP1, PILRB, FST, FCF1, HECA, FOXN2, MT1G, REXO1, PI4KB

Column: pcbi.1010761.s009.xlsx-Endo_GEMs-V1572
Genes (26): KLHL3, AGO2, GPCPD1, CCDC184, RABGEF1, MAN2B1, RBP1, SMG5, ELMOD3, CTCF, COL5A2, ALG6, GALC, PIK3CB, CHFR, AKAP11, CERK, H2BC11, NBPF19, CHD8, UBE4A, PPP1R3F, CRLF3, EMSY, UPP1, CCNT2

Column: pcbi.1010761.s009.xlsx-Endo_GEMs-V1573
Genes (27): CEP78, CBFA2T2, NBPF12, PIK3R1, TMEM120A, CTCF, SLF1, AP1M1, PCDH12, INPP4A, ANKH, PDLIM3, TRIM21, INTS8, SOCS1, CIMIP2B, PFKFB4, TSPAN4, MYL5, CDK5RAP1, GPAT4, ZMYND11, ANXA1, ATP5MGL, SLFN12, MIDEAS, LTN1

Column: pcbi.1010761.s009.xlsx-Endo_GEMs-V1574
Genes (27): B3GNT2, ZNF626, SLC7A6, SLC25A26, LASP1NB, DIS3L2, EXOG, VRK3, ZNF84, TRIQK, USPL1, OVOL1, HOXB2, OTULIN, ZNF562, MTMR11, TSPAN2, PLEKHG3, WHAMM, FICD, ELP2, ABCA5, NUAK2, TNFAIP2, DENND6B, TFPI, ADNP

Column: pcbi.1010761.s009.xlsx-Endo_GEMs-V1575
Genes (28): GRK5, KBTBD2, SETDB2, TRPM7, CXCL1, ITGA6, MT2A, SHPRH, PELI1, HELQ, TRMO, ARAP1, ZNF517, SPEF2, LRRC7, NPAT, DZIP3, DDX51, RAB20, PPOX, PTPRS, RBBP5, ANKRD13A, HIPK2, ZNF557, TNKS, SNX27, TTF1

Column: pcbi.1010761.s009.xlsx-Endo_GEMs-V1576
Genes (28): ACCS, C21orf91, SFXN5, USE1, TTN, LRRC17, CNOT4, ICOS, TMCC1, WDR48, PPM1D, U2AF1, BKGD, GGA2, TRAF1, CCDC91, RNF170, MAP2K7, AMDHD2, SOX17, ZMYND11, ARHGEF2, PPP6R1, ATXN1L, CSAD, REV3L, NOL4L, LGALS8

Column: pcbi.1010761.s009.xlsx-Endo_GEMs-V1577
Genes (29): HERC6, SULF1, ZNF318, RLF, GPD2, ZBTB11, SLC36A4, PRDX1, NAMPT, PRKCQ, INTS15, ASNSD1, AKAP8, LILRB2, RHOBTB3, SDCBP2, ESF1, SLC4A7, ZNF181, C9orf72, BATF, C19orf47, TMEM192, DYRK2, SPTY2D1, GATAD2B, DCAF8, MCM5, ANKRD13A

Column: pcbi.1010761.s009.xlsx-Endo_GEMs-V1578
Genes (26): PRKAA1, MYLIP, ARAP2, HTRA3, TTC12, GDF15, HEATR1, PDE4A, KRI1, MKI67, BRD10, AGGF1, CTSC, CHRNB1, STK38L, TASOR, ZNF524, NEXN, VPS26B, SMAD3, VPS8, NUPR1, ZNF407, CAV1, PLXDC2, PLCG1

Column: pcbi.1010761.s009.xlsx-Endo_GEMs-V1579
Genes (28): WDTC1, ZMAT1, DNAJC13, MED17, SOX2, FRYL, SLC7A6OS, CREBZF, IGFL2, NCOA3, CD302, TFDP2, ACAP3, TSC22D2, CAMTA2, OXR1, TMPRSS11A, ARID2, LRBA, ZMIZ1, ANKRD52, LENG1, TATDN2, RGP1, ZBTB48, ZBTB26, OAS3, CUL4B

Column: pcbi.1010761.s009.xlsx-Endo_GEMs-V1580
Genes (26): PROB1, SGPP1, PEAR1, ZCCHC7, PIGB, IGF2, UBR5, TRIM58, ZNF234, SF3A2, CDS2, MAPK11, IL6ST, RASSF3, ZNF292, ZEB2, TSLIG2, CCDC28A, TLK1, POGK, PHTF2, IL10, S100A11, IFFO1, BCL2L1, QSOX1

Column: pcbi.1010761.s009.xlsx-Endo_GEMs-V1581
Genes (28): IGFLR1, ZNF684, GABARAP, THADA, ABHD5, SMIM43, MBD3, TNXB, CAMK2G, RHOT1, FBXO38, DMAC2L, SCAMP4, DNAJB1, ZNF785, ZBED6, NPAT, GPS2, VAV3, CUL4B, JCHAIN, PPP6R2, EFNA5, LENG8, AGAP6, EXOC1, CIC, SDC2

Column: pcbi.1010761.s009.xlsx-Endo_GEMs-V1582
Genes (24): SCAMP1, IER2, GCA, DGLUCY, LUM, KLHDC4, EPS8L1, ABHD5, RBKS, FKBP15, TAS2R4, LAMC2, H2BC21, ARSD, EXD3, FN1, CXXC1, DUSP22, TBC1D2B, GBP3, EDNRB, STAU2, ZNF668, CNPPD1

Column: pcbi.1010761.s009.xlsx-Endo_GEMs-V1583
Genes (26): PHTF1, CHMP6, COLGALT2, ABRAXAS1, ZNF395, ARSA, SPSB2, PTAR1, PLPP1, DEPP1, USP10, TMSB15B, POLM, STC1, HERC2, STK24, CCDC180, ZNF775, SHC1, ABCB7, ALKBH6, NAPB, PRKAB2, PCYT2, GSK3B, RHOJ

Column: pcbi.1010761.s009.xlsx-Endo_GEMs-V1584
Genes (23): TRPV2, SMAD5, FOXN2, NOCT, ST8SIA4, KIF1B, ZYG11B, AKT3, LYVE1, PCIF1, TNIK, ELP2, TAF13, ZNF550, KANSL2, TUT1, AP2B1, ING1, PDLIM5, NBL1, JADE1, ATF1, CD55

Column: pcbi.1010761.s009.xlsx-Endo_GEMs-V1585
Genes (26): IDNK, CDK17, RNF157, PTCD3, CAMK2D, SAMD4B, DCP1A, CD200, MTM1, ZNF830, MAP1LC3A, EID2B, ARMC8, ZDHHC20, SMG5, KRT6C, RND3, ZNF701, ARHGAP24, EFR3A, STK38, METTL22, LEAP2, MLKL, COP1, ZNF440

Column: pcbi.1010761.s009.xlsx-Endo_GEMs-V1586
Genes (27): MEF2D, EPM2AIP1, PGF, ADNP, ECE1, RABL2B, STRN3, ENTPD1, SLF1, ZC3H18, ABCA5, ATP7A, ZNF615, TMEM181, FHL3, FDCSP, GAPVD1, ZRSR2, SPRR2B, DCAF1, YY2, DNAAF1, CDK17, PYGO2, G2E3, EHMT1, ZBTB43

Column: pcbi.1010761.s009.xlsx-Endo_GEMs-V1587
Genes (29): TBC1D25, OTUD5, PARP16, USP11, FBXO46, PGAP1, RUBCN, VCL, TNPO3, HSPH1, ITGAX, SMG5, MINDY2, CD302, KDM3B, WDR26, ZNF577, IDE, PAXBP1, ABCA1, TLE3, SLC7A6OS, MIGA2, ZNF264, JAK3, GNA15, MPP7, AGER, SPRTN

Column: pcbi.1010761.s009.xlsx-Endo_GEMs-V1588
Genes (26): SLC25A40, NPC1, MID1IP1, BCOR, SMG7, PDS5B, DENND5A, CDKN2D, DENND11, ATP8B2, NRP1, FRAT2, STK38L, ZNF280D, ZBTB2, SMOX, ZNF816, FAM53C, GPBAR1, ZFYVE27, CPSF7, NUAK2, RNF146, RPS6KA3, PUM2, MMP14

Column: pcbi.1010761.s009.xlsx-Endo_GEMs-V1589
Genes (27): ASPHD2, HEXIM1, SIN3A, BTN3A3, PIK3R1, EP300, ATXN3, SNAI1, ZDHHC18, ZFP91, LMTK3, SLC7A6, HUWE1, ARFGEF1, UCN, CLSTN3, LRRC28, TRAPPC5, INPPL1, NRIP1, ATF7IP, CDKN3, ARID1A, KLHL18, TMEM204, HTRA3, RFFL

Column: pcbi.1010761.s009.xlsx-Endo_GEMs-V1590
Genes (27): ARL17A, LAMP3, SLC10A7, SGSM3, FAM78A, PRR14L, TMX3, RHPN1, SH3TC1, ETNK1, FAM13A, PHC2, CREBBP, URI1, DOT1L, AQP3, ACTB, CAV2, SRF, CEP295, GABRP, CCDC159, STIM1, STC1, GPM6B, ZNF790, MCOLN1

Column: pcbi.1010761.s009.xlsx-Endo_GEMs-V1591
Genes (28): IFIT3, GATA2, PDE7A, SOAT1, FAR2, TRIM23, GALNT11, TOB1, NECAP1, MROH8, STAU2, CEP57, SERPINB5, OAF, MYLIP, STK11, SCLT1, ZNF800, GAS6, SLC25A24, DDIT3, CXorf38, MAN2C1, SEMA4F, PABIR3, HVCN1, METRNL, KLC1

Column: pcbi.1010761.s009.xlsx-Endo_GEMs-V1592
Genes (27): HACE1, ZCCHC7, ITPR2, RPS3A, ZNF7, RNF111, GEMIN7, ZSCAN9, INAFM1, CSGALNACT2, HES4, GTF2H2C, ZDHHC20, RPS6KA3, UIMC1, SAMD4A, DDIT3, SENP3, BTN2A1, RAPGEF3, USP6, PAQR8, ZNF217, ZNF516, SLF1, ZNF780A, MED17

Column: pcbi.1010761.s009.xlsx-Endo_GEMs-V1593
Genes (26): PRKCA, SH3BP2, CA5B, ZNF316, STAB1, ZNF397, ANGPT2, AMIGO2, MTMR6, RAPGEF2, MSL2, NDRG1, ZNF333, NRP2, PCYT1A, ZNF33A, GBP3, MLLT11, NOTCH4, CAMTA2, ARL4C, PRKACA, PDGFA, DMXL2, CHD8, WDSUB1

Column: pcbi.1010761.s009.xlsx-Endo_GEMs-V1594
Genes (28): ZCCHC3, TSHZ1, METTL16, ARHGAP35, RNF111, LYRM7, SLC38A10, TRMT2B, TFEB, AKAP17A, TNFRSF11B, ATF2, SRGAP2, DTX3L, NIPAL3, COL5A1, RUFY2, RUNX1, FEZ1, MAU2, MAP3K7, CUL2, POGLUT1, SOX9, LAPTM4A, LCORL, NPLOC4, SETD7

Column: pcbi.1010761.s009.xlsx-Endo_GEMs-V1595
Genes (26): AHCYL2, CHN2, CNOT4, FAM193A, EBLN2, ABCA1, ZNF461, KRT5, TSPYL2, TASOR, TNPO3, EED, ZMYM3, LETMD1, ARFGEF1, ETV6, UBE2G2, OLFML2A, HMGB2, ZNF680, ZNHIT6, TOP3A, PLTP, SLC7A6, FBXW11, SLC10A7

Column: pcbi.1010761.s009.xlsx-Endo_GEMs-V1596
Genes (24): NPLOC4, SLC35E1, LARP4B, COL17A1, ST3GAL6, RRP12, MAN2C1, BRD9, PPP2R5A, CSGALNACT2, FSCN1, SEC24A, KCTD18, SVIL, DHX30, AGA, CPSF7, BORCS6, TNKS2, DOT1L, BCL2L1, GPRASP1, GABPA, ANKRD36B

Column: pcbi.1010761.s009.xlsx-Endo_GEMs-V1597
Genes (23): CCL28, PAXBP1, LAMP3, VRK3, FHL3, RPS6KA5, ZNF562, ZFYVE16, ADAMTS6, BANP, STS, SLC25A24, PACS1, CPNE2, GTPBP1, LRBA, ITCH, MEF2C, ZNF302, S100PBP, FXYD6, NRP2, ARNT

Column: pcbi.1010761.s009.xlsx-Endo_GEMs-V1598
Genes (25): TYW5, PANK3, HGSNAT, ECM2, TLK1, NEU1, TSC2, PHF12, NMT2, NOL10, TBX1, PCGF3, KDM6A, ZFC3H1, CTCF, MED13, DPYD, SLC45A3, STRN3, NPRL3, JOSD1, C3orf38, PLVAP, WDR44, TUBB4B

Column: pcbi.1010761.s009.xlsx-Endo_GEMs-V1599
Genes (26): SPAST, STX16, TUT1, TIPARP, RAB3GAP2, BAG5, DUOX2, RHOQ, RAPGEF2, LATS1, BMAL1, TARS3, APOM, CUL2, ANKRD13A, FMNL3, ABHD17A, MIEF1, H2AC25, AGK, NAA30, SLC31A2, TUBE1, SLC25A24, TMEM62, TRAPPC2

Column: pcbi.1010761.s009.xlsx-Endo_GEMs-V1600
Genes (26): BRD3, EP400, SLC33A1, PBX2, GOLPH3, MICA, AGO2, BCAS1, RORA, ZNF181, JMJD6, PGAP6, MAP4K5, IGFLR1, ZFAND4, MMP1, LRRC14, IGF1, ABHD3, SGK1, CHSY1, PPTC7, SMAD5, N4BP2, LENG1, NRAS

Column: pcbi.1010761.s009.xlsx-Endo_GEMs-V1601
Genes (27): F2RL3, TMF1, TCF7, SORL1, PCDH1, CNOT9, ANKHD1, HMGCR, MSH3, ADAMTS5, CNTRL, LRRC8D, FAM219B, VMAC, ACTN1, STRN, NBAS, CEP350, FRYL, ABCB10, H2AX, ZNF141, ELK3, CD8A, SFRP1, NEIL1, VRK3

Column: pcbi.1010761.s009.xlsx-Endo_GEMs-V1602
Genes (28): AXIN1, SUPT20H, TSLIG2, CBLL1, TMEM91, SP2, NDE1, TAL1, SERPINE2, INKA2, CERT1, PPP3R1, TNFRSF25, SFMBT2, HUWE1, DHX38, HEG1, SBNO1, BCL2L1, ZBTB38, PGBD4, CD74, LPGAT1, GEMIN7, PARP6, OGT, GZMA, CATSPER2

Column: pcbi.1010761.s009.xlsx-Endo_GEMs-V1603
Genes (26): TGM1, MGRN1, ATXN2, ZNF678, TLK1, PRIMPOL, MICAL1, TNPO3, DENND4A, EIF4E3, ZBTB38, USP47, PAK1, MIGA2, ZNF487, EXOC4, SYNC, PDGFB, APOM, THBS1, SNAI2, BMP2K, YY1AP1, SKI, RBL1, MRPL1

Column: pcbi.1010761.s009.xlsx-Endo_GEMs-V1604
Genes (23): TGFBI, TBC1D20, GCNT2, RUNDC1, SLC18B1, GLMN, STAT2, MICAL1, KIN, WWTR1, TNRC6A, ANKRD35, KLF12, DMGDH, ZBTB39, LTA4H, TRMT10B, ARMC8, SIGLEC14, CD40, MBD5, DHFR2, ZNF28

Column: pcbi.1010761.s009.xlsx-Endo_GEMs-V1605
Genes (26): ZNF12, RBM33, NEK5, RNF169, APOOL, RAB12, NKG7, FGFBP2, SPIDR, C20orf204, NEO1, ZDHHC18, ZBTB33, MAGEE1, POSTN, HACD1, ZNF439, ZNF689, WDR5B, COL1A1, RC3H1, ATXN1L, NTS, DNAJB4, SOS1, ZNF200

Column: pcbi.1010761.s009.xlsx-Endo_GEMs-V1606
Genes (27): CLSTN3, SYNM, RPA4, ZNF430, CORO1C, KAT7, ZFP91, SLC35E2B, CEACAM6, RANBP2, SPAST, LRRC28, TUBA1B, ARHGAP12, RRN3, SPON2, DHX30, JMY, NBN, SGSH, HECTD4, CLASP1, ATXN3, PHACTR4, GLIPR2, VPS53, L3MBTL3

Column: pcbi.1010761.s009.xlsx-Endo_GEMs-V1607
Genes (25): XPO7, CWC22, TMEM120B, CCNT2, ANKZF1, BRF1, ABHD5, ORC4, CAVIN3, GOLGB1, RESF1, KIF1B, SIGLEC10, SIN3B, PIBF1, EID3, SNAP47, CNTNAP3B, EPHA4, AASDH, TFF3, TMEM127, CENPC, ADA2, PIGG

Column: pcbi.1010761.s009.xlsx-Endo_GEMs-V1608
Genes (23): SCYL2, FGFBP3, ZNF397, FHIP1B, AGL, RNF6, THUMPD1, CBX7, STAT2, PRMT9, MYBL1, SLC25A30, COL6A3, RPP21, ZNF234, ZFYVE16, ABHD14A, MIGA1, SUPT6H, SMOX, FCGR2A, ARL4C, NLRX1

Column: pcbi.1010761.s009.xlsx-Endo_GEMs-V1609
Genes (26): MAU2, ATXN1L, INSR, FAS, SNIP1, TIA1, CDA, POLK, RPS6KA4, VCPIP1, SNTB2, CHD7, PGAP1, ZBTB10, FBXW7, TYK2, TRIM11, COL6A1, SPRR3, LYPLAL1, SAMD8, RANGRF, CENPT, TTBK2, GSTP1, PPP1R14B

Column: pcbi.1010761.s009.xlsx-Endo_GEMs-V1610
Genes (25): ZNF414, S1PR2, H2BC5, ZKSCAN2, H2AC20, OTULIN, STRN, SLC9A6, PLBD1, SENP6, PI4KB, DNAJC10, TRMT6, KIAA1328, RPRD1A, SP4, FAM110A, ASF1A, CRKL, USP28, CBFA2T3, RFX2, MTHFR, ZNF236, PODXL

Column: pcbi.1010761.s009.xlsx-Endo_GEMs-V1611
Genes (24): PRKCA, MED15, ZBTB44, NRP2, ZNF397, NIPBL, MRPL10, ITCH, TMEM116, DOK3, PIKFYVE, ZNF324, ID2, SLC7A6, RAP1GDS1, FOXO3, TPRG1, ZNF414, UGDH, HTT, TCOF1, SESN3, C6orf47, ZNF273

Column: pcbi.1010761.s009.xlsx-Endo_GEMs-V1612
Genes (21): NECAP1, TXN, TNK2, RNASE1, ZNF689, ABHD13, CCNL2, VPS11, CLASP1, MIOS, RCOR1, EXOC2, CLDN11, ACP6, SOCS7, STRIP1, G2E3, IGIP, DGCR2, RGP1, TOGARAM1

Column: pcbi.1010761.s009.xlsx-Endo_GEMs-V1613
Genes (26): TOGARAM1, FABP3, ARMC5, SOCS7, LYZ, APOBEC3C, MMP3, NPIPB4, STX3, COL1A2, ABHD2, C19orf47, SWT1, FILIP1, TMEM164, FAM91A1, ANKAR, XRCC4, INTS4, MEX3C, TUT7, DCAF8, MRPL53, PHLPP2, TRPM7, SEC24C

Column: pcbi.1010761.s009.xlsx-Endo_GEMs-V1614
Genes (25): LAT2, TSGA10, GSAP, SMARCC2, UBXN7, DOK3, IGSF22, CRIP2, DENND6B, SIK3, ZNF764, STK38L, GIGYF1, LRIG2, ECM1, FKBP4, TIGD7, RHBDF2, ANGPT2, SH3YL1, ACAP3, CNTNAP3B, H1-2, MSI2, C1GALT1

Column: pcbi.1010761.s009.xlsx-Endo_GEMs-V1615
Genes (26): LPCAT4, ANO9, VTI1A, LHPP, ICAM1, LPCAT2, GFOD1, TBP, USP21, SPAG9, SNX13, RHCG, GLYR1, ZNF384, MMD, ARMC8, GCLC, DYSF, NR2C2, ZDHHC6, JDP2, FBXL5, VPS52, USP25, PLCE1, STRADB

Column: pcbi.1010761.s009.xlsx-Endo_GEMs-V1616
Genes (25): CEP295, RSKR, TUBB2B, HIPK3, INPP4A, ZNF25, FAABTP, RPP21, TMEM192, RAB39B, SCAF8, TLE4, SLC49A3, KANSL1L, DDX39B, IFI27, ZNF778, DSTYK, ARAP1, ZNF414, DHX34, CHD7, RNF220, UBE2G2, PARP10

Column: pcbi.1010761.s009.xlsx-Endo_GEMs-V1617
Genes (24): CRY1, RIMKLB, ZNF688, S100PBP, LEPR, ZFX, ZNF281, PLXNB2, RNF138, ZNF512, DMTF1, CAPN3, ZNF264, ZNF347, DDX60L, CCL7, TBP, MFSD8, PTHLH, RP2, TMEM87B, ACCS, BANP, RETREG3

Column: pcbi.1010761.s009.xlsx-Endo_GEMs-V1618
Genes (23): SLC17A5, MORC3, CDK5RAP1, TMF1, LIX1L, KLK11, IFFO1, ENTPD4, GLE1, RTP4, NR2F2, ARRDC3, THADA, RDH5, GALK2, TSHZ1, ATP10A, KPNA2, DTNBP1, CCDC88A, SLC35E1, PIK3CB, C21orf91

Column: pcbi.1010761.s009.xlsx-Endo_GEMs-V1619
Genes (22): ZNF692, LIX1L, ARHGAP18, STK38, RAD51D, LPAR2, CENPV, PRKAA1, VCL, PPP1R35, LYL1, CLEC11A, KLHL18, MIGA2, CXCL10, PCED1B, LYN, FAM228B, TCF7L2, HUWE1, CAMK1, GPATCH2L

Column: pcbi.1010761.s009.xlsx-Endo_GEMs-V1620
Genes (27): MPPE1, IFIT1, SF3A2, SLC35A3, XIAP, SGSM2, ANGPTL4, DUSP28, PAN3, MAN2B1, PCNX2, PALM, BCL2L11, ZRSR2, NVL, AREL1, CCDC97, CCDC71L, MEST, LRRC28, CHUK, MYO5A, ANKH, ESR2, CES2, WDR27, ATMIN

Column: pcbi.1010761.s009.xlsx-Endo_GEMs-V1621
Genes (26): PPP3CB, YTHDF1, H2AC6, ITPK1, KLHL20, IL18R1, SLC38A9, DNAJC13, DUSP10, NHLRC4, PCNX4, ID2, DNAJC27, GOLGB1, NUFIP2, URI1, DGCR2, ZDHHC1, ZNF100, LAT2, ANAPC1, MVD, MAN1A1, HMGCS1, RND3, CDK6

Column: pcbi.1010761.s009.xlsx-Endo_GEMs-V1622
Genes (23): SRRT, CDK11A, LCAT, ZNF253, GM2A, BICD1, DCP2, HSPBAP1, SNX18, ZFAND4, STX17, PLA2G2A, CD93, NAPB, CPEB2, SWAP70, STMN3, MAP3K7, FAM8A1, DMTF1, ABHD17A, CAMK1D, ST6GALNAC3

Column: pcbi.1010761.s009.xlsx-Endo_GEMs-V1623
Genes (24): MORN3, DPY19L3, SAMD1, FAM199X, TMEM45A, BANP, ADAMTS9, CKAP2, ZNF839, EGR3, UBXN2A, TRAF5, ZNG1E, NBPF11, BIRC3, FLCN, FAM162B, SEC16A, HBB, AGFG1, SKI, TMUB2, TRIQK, APBB1

Column: pcbi.1010761.s009.xlsx-Endo_GEMs-V1624
Genes (27): MEF2D, HMG20A, RHOU, UBR2, MALL, ORC4, AGO2, SLMAP, PTAR1, PLXND1, PDP1, FOXO3, RAD54L2, GIGYF1, MNT, CRCP, PPP1R21, OAS3, PRMT2IP, TENT5C, KLRB1, HIRA, TSPAN32, AMPD2, BMI1, MSL2, SDCBP2

Column: pcbi.1010761.s009.xlsx-Endo_GEMs-V1625
Genes (28): SCYL3, PIF1, PDIK1L, TSPAN32, GNB4, CACNA2D4, FMNL3, ATP13A3, PPP1R16B, RIC8B, FMR1, CCDC191, RNF216, KIAA1328, EIF4E3, HUWE1, ZNF467, CHRNE, GMEB1, MDFIC, SYCE1L, ASB7, GTF2IRD2, RAD1, GTF2H2, CHD7, TSC2, THBS1

Column: pcbi.1010761.s009.xlsx-Endo_GEMs-V1626
Genes (28): LTBP4, OTUD5, AARSD1, SWSAP1, CENPB, DRC2, ZNF707, STX3, SLC24A1, NEK8, CBLB, ZNF699, CKB, LRCH3, SLC37A3, PYROXD1, ABRAXAS1, EML2, ZNF384, TTBK2, HNRNPUL2, BBIP1, PEX26, GOLM2, DYNLT2, LRRC14, RNF44, LRIF1

Column: pcbi.1010761.s009.xlsx-Endo_GEMs-V1627
Genes (23): RORA, YJU2B, LRG1, CLMN, SIDT2, SRGAP2C, PRKAA1, THAP7, MPHOSPH9, PDIK1L, TMUB2, DLG1, RP2, KRT8, P4HA1, UPP1, IFT38, TTF1, TLNRD1, C12orf76, CSF1, HIC2, TECPR1

Column: pcbi.1010761.s009.xlsx-Endo_GEMs-V1628
Genes (27): RBP5, ZCCHC8, VEGFA, SF3A1, SH2D3A, RIPK3, KLHL27, RFXAP, CHM, PDZK1IP1, PANK2, STAB1, HACD4, ECD, EIF2AK3, ASAP1, CSTA, GAB2, GMFB, KDM3B, LYRM7, ARID2, CD200, CASP10, NFKBIA, NFAT5, CCL2

Column: pcbi.1010761.s009.xlsx-Endo_GEMs-V1629
Genes (25): WDR73, SUPV3L1, TXNDC11, DLG1, CNPPD1, FAAP100, SPRTN, VAMP4, PRKX, FCSK, GATAD1, METRNL, SMCR8, TFE3, CORO1C, MYB, ZFAND4, CSNK1G3, NCALD, ANKRA2, PPIF, CSGALNACT1, NAALADL1, DENND11, C15orf40

Column: pcbi.1010761.s009.xlsx-Endo_GEMs-V1630
Genes (27): CNBD2, GKAP1, SLC35E1, EXOC3, POC5, DSC2, ARAP1, FLOT2, NSF, BFSP2, GGT1, KCNK6, CLCA2, CEPT1, MFAP2, SUPT6H, AGO4, CNTNAP3B, PMS1, CAVIN2, PLAC8, ARMC5, PDPR, KLF9, ZNF675, MAN1A1, MARK2

Column: pcbi.1010761.s009.xlsx-Endo_GEMs-V1631
Genes (27): WDR6, TNXB, P4HA2, TIPE1, ENTPD4, DPT, SAMD10, IKBKE, SNIP1, THRA, BCAT1, LRRC8B, VPS37B, PATL1, RTP4, TRIQK, CALHM6, MTMR4, FBXL5, MRPL10, ZBTB21, ITGA2, WDR7, HLX, FOXO1, CXCL3, ACYP2

Column: pcbi.1010761.s009.xlsx-Endo_GEMs-V1632
Genes (27): RAP1GDS1, NRGN, ATF7IP, TOB2, NR3C1, FAM76B, ACAD8, AGPAT3, TAB2, EGR2, PABPC3, GDF10, TADA2B, HEXIM1, TIPARP, OXNAD1, MVD, USP20, ZBTB34, KRABD5, ITGB4, ATP7A, RCAN2, MESP1, TLK1, THRA, SMOX

Column: pcbi.1010761.s009.xlsx-Endo_GEMs-V1633
Genes (27): NPRL3, CRACR2A, ZNF778, TMEM273, MTO1, SEMA6B, MAN2B2, HTT, WDR7, ATF7IP, PTCD3, MED17, LMBR1L, APOL1, CXCL1, MTMR1, TBC1D20, RBM12, COLEC12, BORCS6, ELP2, NKRF, FHOD1, ZYG11B, POLR2A, PAQR7, TSHZ3

Column: pcbi.1010761.s009.xlsx-Endo_GEMs-V1634
Genes (26): KRT6C, ZNF514, ATP5MGL, WDR6, TMEM116, SLC25A24, NUP58, FAR2, AP1AR, CEP350, AOPEP, GEM, MAOB, CCL2, WDFY2, TMEM191B, AP3M2, ARHGEF40, PANK3, MALT1, TSPYL2, RASSF2, COG2, CENPC, ZFX, ZHX3

Column: pcbi.1010761.s009.xlsx-Endo_GEMs-V1635
Genes (24): TUT1, ZBTB10, AP1G2, SERINC5, SLC39A8, CAMK1, ERCC6L2, SMURF2, ARHGAP18, SLC7A11, IP6K1, APOOL, STK38, TRIM39, HIRA, AP2B1, PRKRIP1, CHM, ITPK1, NFATC2, ARL14EP, BGN, SP140L, GPALPP1

Column: pcbi.1010761.s009.xlsx-Endo_GEMs-V1636
Genes (25): RIGI, GLMN, RETREG3, SCAMP4, NUAK2, ZNF790, LY6G5C, ZNF684, LTA4H, CCL3, LEMD3, CDS2, NFATC2, CLN8, C1orf174, TENT2, TUBA1A, CCAR2, NEIL1, ZNF439, ZIK1, CCNT1, CCDC14, MIIP, BACH1

Column: pcbi.1010761.s009.xlsx-Endo_GEMs-V1637
Genes (25): PIK3R1, ZNF16, BBS9, STAT5B, IDE, ZNF879, SERPING1, CALML5, ZDHHC6, FAM76B, PMAIP1, NAPEPLD, DUSP6, TIPARP, TNFSF12, BRF1, ZFR, IKZF5, NSF, RINL, ST3GAL2, GNGT2, CAMKK2, PELI2, RBBP5

Column: pcbi.1010761.s009.xlsx-Endo_GEMs-V1638
Genes (24): SMAGP, EED, RNF4, NDOR1, H2AC8, HEG1, GSPT2, FAM110A, WDR73, MYCT1, NIPAL3, STRN, COG5, SLFN11, ZNF224, SLC30A1, ZNF516, RBM33, MAN2C1, MAPKAPK2, MTMR4, COCH, ZNG1E, NUP98

Column: pcbi.1010761.s009.xlsx-Endo_GEMs-V1639
Genes (26): FAP, VPS41, NFATC1, CYB5R1, VHL, OTULIN, FOS, B4GALT5, PYGL, USP49, PPP6R2, CENPB, BKGD, ARMCX3, SDE2, HELZ2, ANKMY1, CDKN1C, MAML3, ZNF169, RIGI, JUNB, TIGIT, HERC6, MAP1LC3A, MMAA

Column: pcbi.1010761.s009.xlsx-Endo_GEMs-V1640
Genes (27): HACE1, STAM, CHI3L1, CYB5D2, TGFBRAP1, PSME4, NHERF2, PDE7B, DTX3L, IKBKB, AGFG2, GTPBP2, FBXO48, LRRC8D, OXSR1, FAM193A, RIMKLB, VTI1A, MPZL3, ZNF880, GTF2B, TFDP2, CXCL10, AHI1, DCAF5, GALNT11, PPP1R35

Column: pcbi.1010761.s009.xlsx-Endo_GEMs-V1641
Genes (27): GJA4, LIMA1, NPEPL1, IRAK1, CDC42EP3, SEC24D, TRIQK, ABHD5, KLHL8, MYL5, PTPRE, FIZ1, ZCCHC24, CNOT10, P4HTM, NTHL1, TSHZ3, RFX7, NPIPB5, PURB, CIPC, RNF38, SORBS2, MDM2, STRIP1, BICD1, POLR2J2

Column: pcbi.1010761.s009.xlsx-Endo_GEMs-V1642
Genes (22): PIK3R3, LIG4, UNC13D, MMEL1, RRM2, PPIL2, SYNE1, APAF1, RAD17, NCBP3, ADPRH, RRAS2, HMOX1, ZNF394, TAOK2, FOS, SP140L, SUPT3H, PPFIA1, YOD1, TMF1, MCM3AP

Column: pcbi.1010761.s009.xlsx-Endo_GEMs-V1643
Genes (25): SLC2A13, CRKL, SMARCA2, FUOM, SCAF4, KANSL1L, FURIN, B3GNT5, ARID2, PRELP, USE1, PIKFYVE, CUX1, PDZD8, H2BC15, STRN4, CCDC126, TPCN1, GGA2, WDFY1, KSR1, CATSPERG, PPP1R9B, EIF5A2, TSPAN7

Column: pcbi.1010761.s009.xlsx-Endo_GEMs-V1644
Genes (26): SPAG9, TNFRSF18, PSEN1, ZFAND2A, IL11, SNRK, SLC25A44, COG5, CCNK, MTG1, FOXN2, SF3A1, UBQLN2, SLC35E1, MTUS1, DSTYK, ZNF347, SERF1A, ZNF484, CD79A, TNRC18, CPNE5, POMC, TBC1D14, EMP2, LGALS7
